Gene lists read by software from the paper's tables and supplementary files (Rummagene). Names were converted to human gene symbols, whatever the organism studied; row order is not kept.

Genes (6): ACAA1, ACADSB, ALDH6A1, AUH, HADH, PCCA
Column: MGG3-7-e607-s003.docx-0-Gene_symbol
Caption: HADH, and PCCA in KIRC tissues was significantly downregulated among each dataset.(Figure 6). Table **S1**  Click here for additional data file

Paper: PMC6503072
